Paper: PMC7325377
Gene lists read by software from the paper's tables and supplementary files (Rummagene). Names were converted to human gene symbols, whatever the organism studied; row order is not kept.

Column: 12935_2020_Article_1368.nxml--Gene
Caption: DEAS events, and 67 DEAS events were identified as the OS-related DEAS events, including **3**  DFS-related DEAS events for HP− GC patientsPOLMPLCD1C9orf156ELMOD3TCF12SYBUZFYVE21
Genes (7): ELMOD3 PLCD1 POLM SYBU TCF12 TRMO ZFYVE21

Column: 12935_2020_1368_MOESM6_ESM.xlsx-DESF-gene
Caption: understand this issue, we firstly identified six tumor-related SFs through differential analysis (Additional file **6**)  Additional file 6: Table S6. Six tumor-related SFs determined by differential analysis
Genes (6): ELAVL3 ELAVL4 ESRP1 NOVA1 PTBP1 PTBP2
